Paper: PMC11350055
Source: Rummagene, which extracts columns of genes from supplementary tables. Genes are given as human symbols even where the study used another organism, and not in the table's order.

Column: ALZ-20-5247.nxml-TABLE_1-Unnamed_0
Genes (23): MMP16 KIDINS220 SRGAP3 SDK1 ASCL1 SIPA1L2 CNTNAP4 GRIN3B WDR70 RBFOX1 TANC2 VRK3 ACER3 MPDZ APOE EDEM1 ALCAM ARHGAP45 ABCA7 PIK3C2G GPC6 UNC5C API5

Column: ALZ-20-5247.nxml-TABLE_2-Unnamed_0
Genes (6): SERPINB13 SNX31 LARP1B ABCA7 APOE TREM2

Column: ALZ-20-5247-s002.docx-8-Gene
Genes (25): ICA1 ADAM17 HLA-DQA1 SORT1 ANKH UNC5CL TMEM106B CD2AP TNIP1 WDR12 CR1 COX7C UMAD1 TREML2 BIN1 PRKD3 RHOH NCK2 RASGEF1C HS3ST5 TREM2 MME CLNK INPP5D IDUA

Column: ALZ-20-5247-s002.docx-9-Gene
Genes (25): EPHA1 EPDR1 SEC61G FERMT2 BLNK CTSB USP6NL TPCN1 IGH TSPAN14 PLEKHA1 EED ABCA1 SPI1 SPDYE3 JAZF1 MS4A4A SPPL2A ANK3 MINDY2 SHARPIN PTK2B SORL1 SLC24A4 CLU

Column: ALZ-20-5247-s002.docx-10-Gene
Genes (27): SLC2A4RG PRDM7 CTSH IL34 SCIMP WNT3 FOXF1 DOC2A GRN KLF16 RBCK1 ABI3 SIGLEC11 TSPOAP1 APH1B ACE ADAMTS1 WDR81 BCKDK PLCG2 CASS4 ABCA7 LILRB2 MAF SNX1 MYO15A APP

Column: ALZ-20-5247-s002.docx-11-Gene
Genes (31): SEC61G EPDR1 BIN1 ICA1 INPP5D UNC5CL JAZF1 EPHA1 RASGEF1C NCK2 CTSB TNIP1 HLA-DQA1 UMAD1 ANKH TREM2 TREML2 WDR12 CR1 PRKD3 COX7C RHOH CD2AP ADAM17 SORT1 IDUA CLNK TMEM106B SPDYE3 MME HS3ST5

Column: ALZ-20-5247-s002.docx-11-ID
Genes (32): INPP5D JAZF1 TMEM106B EPHA1 RASGEF1C ANKH TNIP1 CTSB CLNK ADAM17 WDR12 CR1 HS3ST5 SPDYE3 HLA-DQA1 TREM2 CD2AP ID1 BIN1 EPDR1 NCK2 RHOH SEC61G COX7C MME IDUA SORT1 TREML2 ICA1 PRKD3 UMAD1 UNC5CL

Column: ALZ-20-5247-s002.docx-12-Gene
Genes (31): PLEKHA1 DOC2A ANK3 MINDY2 SPPL2A SPI1 FERMT2 SLC24A4 WDR81 APH1B MS4A4A SNX1 PLCG2 FOXF1 BCKDK CLU PRDM7 TPCN1 BLNK USP6NL SCIMP ABCA1 SHARPIN EED MAF TSPAN14 MYO15A SORL1 PTK2B CTSH IL34

Column: ALZ-20-5247-s002.docx-12-ID
Genes (32): CTSH DOC2A FERMT2 EED ANK3 MAF SPI1 WDR81 SCIMP SLC24A4 MYO15A USP6NL BLNK SPPL2A PRDM7 APH1B SORL1 BCKDK FOXF1 SNX1 SHARPIN MS4A4A TSPAN14 ID1 IL34 TPCN1 PLCG2 PLEKHA1 ABCA1 PTK2B CLU MINDY2

Column: ALZ-20-5247-s002.docx-13-Gene
Genes (14): SIGLEC11 TSPOAP1 LILRB2 RBCK1 ABCA7 ADAMTS1 CASS4 GRN ABI3 KLF16 ACE WNT3 SLC2A4RG APP

Column: ALZ-20-5247-s002.docx-13-ID
Genes (14): WNT3 ADAMTS1 TSPOAP1 CASS4 LILRB2 SIGLEC11 GRN ABCA7 APP ABI3 RBCK1 ID1 KLF16 SLC2A4RG

Column: ALZ-20-5247-s002.docx-14-Gene
Genes (30): ALCAM WDR70 MPDZ PLEKHG1 KIDINS220 TRANK1 CNTNAP2 SRGAP3 POLN RBMS3 MSX2 API5 SIPA1L2 UNC5C ECHDC3 USP6NL ARAP1 ZC3H3 HBEGF SDK1 EIPR1 SLC4A1AP FABP2 COBL IYD AKAP9 PFDN1 NSG2 EDEM1 MMP16

Column: ALZ-20-5247-s002.docx-14-ID
Genes (31): SIPA1L2 FABP2 HBEGF EDEM1 USP6NL SDK1 PFDN1 NSG2 IYD UNC5C MPDZ ECHDC3 SRGAP3 ID1 PLEKHG1 CNTNAP2 COBL RBMS3 SLC4A1AP TRANK1 ZC3H3 AKAP9 API5 MMP16 ALCAM EIPR1 POLN MSX2 KIDINS220 ARAP1 WDR70

Column: ALZ-20-5247-s002.docx-15-Gene
Genes (20): RBFOX1 GRIN3B ASCL1 SPHK1 TANC2 STARD10 VRK3 ARHGAP45 ENOX1 RNF6 ACER3 SLC10A2 TMTC1 GPC6 NFIC CNTNAP4 PIK3C2G STK24 ARRDC4 IGF1R

Column: ALZ-20-5247-s002.docx-15-ID
Genes (21): ENOX1 ARHGAP45 TMTC1 ACER3 IGF1R STARD10 SLC10A2 ASCL1 SPHK1 CNTNAP4 RNF6 ID1 PIK3C2G NFIC ARRDC4 VRK3 GPC6 RBFOX1 STK24 TANC2 GRIN3B
